Gene lists read by software from the paper's tables and supplementary files (Rummagene). Names were converted to human gene symbols, whatever the organism studied; row order is not kept.

Genes (24): CCL3, CCL28, CCL8, CCL4, CCL7, CCL19, CCL16, CCL14, CCL15, CCL11, CCL1, CCL21, CCL27, CCL24, CCL18, CCL22, CCL20, CCL26, CCL25, CCL13, CCL2, CCL23, CCL5, CCL17
Column: ijms-25-03788.nxml-Table_1-Chemokine

Paper: PMC11011591
